Source: Rummagene, which extracts columns of genes from supplementary tables. Genes are given as human symbols even where the study used another organism, and not in the table's order.

Genes (433): ABL1, ACVRL1, ADCYAP1, ADRA1A, ADRA1B, AGT, AHR, AKT1, AKT2, ALKBH5, ALOX5, ANGPT2, APC, APLN, APOE, APP, AR, ASCL1, ATF1, ATF2, ATF6, ATN1, BCL6, BDNF, BMI1, BMP2, BMP4, BMP7, BMPR1A, BRAF, BRCA1, BRD2, BRD4, BSG, CALCA, CAV1, CCN1, CCN2, CCND1, CCNK, CD28, CD3E, CDK8, CDK9, CDKN1B, CDKN2A, CDX2, CEACAM1, CEBPA, CEBPB, CEBPE, CHD4, CHUK, CNR1, CNTF, CPE, CREB1, CREBBP, CRH, CRHR2, CRTC2, CSF1, CSF1R, CSF2, CSF3, CTBP1, CTF1, CTNNB1, CXCL12, CXCR4, CYP19A1, DGCR8, DICER1, DIO3, DKK1, DMD, DMRT1, DNMT1, DNMT3A, DNMT3B, DRAP1, DTNBP1, EDN1, EED, EGF, EGLN1, EGR1, EGR2, EHMT2, EIF4E, ELF4, ELK1, ENG, EOMES, EP300, EPHB4, EPO, ERBB2, ERBB3, ERBB4, ERG, ERN1, ESR1, ESR2, ESRRB, ETS1, ETS2, EZH2, F2, FADD, FANCC, FAS, FBXO32, FGF1, FGF10, FGF2, FGF4, FGF8, FGFR1, FGFR2, FGFR3, FHL2, FLI1, FOS, FOSB, FOXA1, FOXA2, FOXC1, FOXC2, FOXL2, FOXM1, FOXO1, FOXO3, FOXO4, FOXP1, FSHB, FSHR, FST, FYN, GATA1, GATA3, GATA4, GATA6, GCG, GCK, GDF2, GDF9, GH1, GHR, GHRH, GLI1, GLI2, GLIS3, GMNN, GNRH1, GSK3B, GTF2B, HAND1, HAND2, HBEGF, HDAC1, HDAC2, HES1, HEY1, HEY2, HGF, HIC1, HMGA1, HNF1B, HNF4A, HOXA3, HOXA7, HOXA9, HOXB4, HOXC6, HOXD10, HR, HRAS, HSF1, HSPA5, HSPA9, HTT, ID1, ID2, ID3, IFI16, IFNA2, IFNG, IGF1, IGF1R, IKBKB, IKBKG, IKZF1, IL10RA, IL13, IL1B, IL2, IL3, IL4, IL5, IL6, IL6ST, IL7R, INHA, INHBA, INS, INSR, IRF4, IRF8, IRS2, ISL1, ITGA5, ITGB1, ITK, JAG1, JARID2, JUN, JUND, KAT5, KAT6A, KDM1A, KITLG, KL, KLF2, KLF4, KLF5, KMT2A, KMT2D, LEF1, LEP, LIF, LIPE, LMNA, LOX, LRP1, LRP5, MAFB, MAP2K1, MAPK1, MAPK11, MAPK14, MAPK8, MAPK9, MAX, MBD2, MDM2, MED1, MEF2C, MKNK1, MMP2, MMP9, MSTN, MSX2, MTA1, MTA3, MTOR, MYB, MYC, MYCN, MYOCD, MYOD1, NANOG, NCOA3, NEDD9, NEUROD1, NEUROG1, NEUROG3, NF1, NFKB2, NFKBIA, NFYB, NKX2-1, NKX2-5, NKX3-1, NOG, NONO, NOS2, NOTCH1, NQO1, NR1H2, NR1I3, NR2E1, NR3C2, NR4A1, NR4A2, NR5A2, NRAS, NRG1, NRG2, NRXN1, NTRK1, NUPR1, OTX2, OXT, P2RY14, PARP1, PAX3, PAX6, PDGFC, PDX1, PGR, PIAS1, PIM1, PIN1, PITX2, PKD1, PLAG1, PLAUR, POLR2A, POMC, POU4F1, POU4F2, POU5F1, PPARG, PPARGC1A, PPIF, PPP1R13L, PPP3CA, PRDM1, PRDM5, PRKAA1, PRKAA2, PRKACA, PRKCB, PRKCD, PRKCI, PRKN, PRL, PRLR, PRMT5, PRNP, PSEN1, PSEN2, PTCH1, PTEN, PTGER2, PTGES, PTGS2, PTK2, PTPN11, RAF1, RARA, RASSF1, RB1, RBPJ, RELA, REST, RNF2, RUNX2, S100A4, SATB1, SERPINF1, SGK1, SHH, SIN3A, SIRT1, SKI, SKIL, SMAD2, SMAD3, SMAD4, SMARCA2, SMARCA4, SMARCC1, SMARCD3, SMO, SNAI2, SOD1, SOD2, SOX1, SOX2, SOX3, SOX9, SP1, SP3, SP4, SPIB, SPP1, SRC, SREBF1, SREBF2, SRF, SST, STAT3, STAT5A, STAT5B, STAT6, STUB1, SUZ12, TAC1, TAL1, TBP, TBX5, TBXT, TCF3, TCF7, TCF7L1, TCF7L2, TERT, TFAP2A, TFAP2B, TFAP2C, TGFB1, TGFB2, TGFBR1, THPO, THRA, THRB, TNC, TNF, TNFRSF8, TNFSF11, TP53, TP63, TP73, TRIM28, TWIST1, TWIST2, UBE3A, UHRF2, UPF2, VCAN, VEGFA, VHL, WNT1, WNT3A, WT1, YBX1, YY1, ZBED6, ZEB2, ZFPM2, ZIC3
Column: 41598_2017_1624_MOESM3_ESM.xls-B_meDIff_UpsReg-Unnamed_1
Caption: and human embryonic stem cell pluripotency (22 molecules, p = 2.11E-03), see Supplementary Table **S2**  Table S2

Genes (637): ABCA1, ACKR2, ACOX1, ACVRL1, ADIPOQ, ADRA1A, ADRA1B, ADRA1D, AGER, AGT, AGTR1, AHR, AKT1, ALB, ALDH2, ALOX15, ANGPT2, ANXA7, APC, APOA1, APOE, APP, AR, AREG, ARHGAP21, ARNT, ATF1, ATF2, ATF3, ATF4, ATG7, ATIC, ATM, ATN1, ATP8A2, BACH1, BCL2, BDNF, BMI1, BMP2, BMP4, BMP6, BMP7, BNIP3L, BRAF, BRCA1, BRD2, BSCL2, BSG, BTK, C5, CALCA, CALR, CAMP, CAPN3, CASP1, CAT, CAV1, CBX5, CCL2, CCL5, CCN1, CCN2, CCN5, CCND1, CD14, CD24, CD28, CD36, CD38, CD40, CD40LG, CD44, CDH1, CDK2, CDK4, CDK5, CDK9, CDKN1A, CDKN1B, CDKN2A, CDX2, CEBPA, CEBPB, CEBPD, CFTR, CHD4, CHI3L1, CHUK, CIP2A, CLDN7, CLOCK, CLU, CNOT7, CNR1, CNTF, COL18A1, COMMD1, CREB1, CREBBP, CREM, CSF1, CSF2, CSF3, CST5, CTNNB1, CXCL12, CXCL8, CXCR4, CYB5R4, CYP19A1, CYP1A1, DACH1, DDIT3, DICER1, DKK1, DMD, DMRT1, DNASE2, DNMT3B, DOCK8, DUSP1, E2F1, E2F2, E2F3, E2F4, E2F6, EBF1, ECSIT, EDN1, EFNA2, EFNA3, EFNA4, EFNA5, EGF, EGFR, EGLN1, EGR1, EGR2, EHF, EIF2AK2, EIF2AK3, EIF2AK4, EIF4E, ELF4, EP300, EP400, EPAS1, ERBB2, ERBB3, ERBB4, ERG, ERN1, ESR1, ESR2, ESRRA, ETS1, ETS2, ETV4, ETV5, EZH2, F2, F2R, F2RL1, F3, F7, FADD, FANCC, FAS, FASLG, FBXO32, FBXW7, FGF1, FGF2, FGF7, FGF8, FGFR1, FN1, FOLR1, FOS, FOSB, FOSL1, FOSL2, FOXA2, FOXC2, FOXL2, FOXM1, FOXO1, FOXO3, FOXP3, FZD9, GAPDH, GAST, GATA3, GATA4, GDF15, GFI1, GH1, GHRL, GLI1, GLI2, GMNN, GNA12, GNA15, GPD1, GPS2, GPX1, GSK3B, GTF2B, HDAC1, HDAC2, HDAC3, HDAC4, HDAC5, HDAC6, HGF, HIC1, HIF1A, HIPK2, HMGA1, HMGB1, HMOX1, HNF1A, HNF4A, HNRNPA2B1, HOXA10, HRAS, HSF1, HTT, ID2, ID3, IDH1, IFI16, IFIH1, IFNA2, IFNA4, IFNAR1, IFNAR2, IFNB1, IFNG, IFNGR1, IFNK, IFNL1, IFNL4, IFNLR1, IGF1, IGF1R, IGF2, IKBKB, IKBKE, IKBKG, IL10, IL10RA, IL11, IL13, IL15, IL17A, IL17RA, IL18, IL1A, IL1B, IL1RN, IL2, IL21, IL22, IL27, IL3, IL32, IL4, IL5, IL6, IL6R, IL6ST, IL7, IL7R, INHA, INHBA, INS, INSIG1, INSR, IRAK4, IRF1, IRF2, IRF3, IRF4, IRF5, IRF6, IRF7, IRF8, IRF9, IRS1, IRS2, ITGA5, ITGB1, ITGB3, JAG1, JAK1, JAK2, JUN, JUNB, JUND, KDM1A, KDM5B, KEAP1, KITLG, KLF2, KLF3, KLF4, KLF5, KLF6, KNG1, KRAS, LCAT, LCN2, LDLR, LEF1, LEP, LEPR, LGALS1, LGALS3, LHX1, LIF, LMNA, LPL, LTA, LTBR, LY6E, MACROH2A1, MAFK, MAP2K1, MAP2K3, MAP2K4, MAP2K5, MAP2K6, MAP2K7, MAP3K1, MAP3K14, MAP3K5, MAP3K7, MAP3K8, MAPK1, MAPK14, MAPK3, MAPK7, MAPK8, MAPK9, MAPKAPK2, MAPT, MAVS, MAX, MBD2, MDM2, MECP2, MED1, MEF2C, MEOX2, MET, MIF, MITF, MKNK1, MMP14, MMP9, MSC, MST1R, MSTN, MSX2, MTOR, MTPN, MUC1, MYB, MYC, MYCN, MYD88, MYOC, MYOCD, MYOD1, NAMPT, NCOA1, NCOA2, NCOA4, NCOR1, NCOR2, NDRG1, NEDD9, NEUROG1, NFATC2, NFATC3, NFE2L2, NFKB1, NFKB2, NFKBIA, NFYA, NFYB, NGF, NKX2-3, NLRP3, NOD2, NOS2, NOTCH1, NOTCH3, NPC2, NR1H2, NR1H3, NR1H4, NR1I2, NR2F1, NR3C1, NR3C2, NR4A1, NR4A2, NR4A3, NR5A2, NRAS, NRF1, NRG1, NSD2, NTRK2, NUPR1, OGA, OGT, ONECUT1, ORMDL3, OSM, PAF1, PAK1, PARK7, PARP1, PARP9, PAX3, PAX7, PDLIM2, PDX1, PELP1, PF4, PGR, PIK3R1, PIM1, PIN1, PITX2, PKD1, PKM, PKNOX1, PLAU, PLAUR, PLG, PML, POLR2A, POMC, POR, POU2F1, POU5F1, PPARA, PPARD, PPARG, PPARGC1A, PPRC1, PRDM1, PRKAA1, PRKAA2, PRKAG3, PRKAR1A, PRKCA, PRKCB, PRKCD, PRKCE, PRL, PRNP, PSEN1, PSMD10, PTAFR, PTEN, PTGER4, PTGS2, PTH, PTH1R, PTHLH, PTK2, PTPN11, PTPN6, PTPRJ, RABL6, RAC1, RAF1, RARA, RARB, RASSF1, RB1, RBL1, RBL2, RBM5, RBPJ, REL, RELA, RELB, RET, RETN, RHOA, RIGI, ROCK2, RPS6KA5, RPSA, RRP1B, RTN4, RUNX1, RUNX2, RUNX3, RXRA, S100A8, S100A9, SAMSN1, SASH1, SATB1, SBDS, SCD, SERPINF1, SFRP1, SFTPA1, SHC1, SHH, SIN3A, SIRT1, SIRT6, SKIL, SLC25A13, SMAD2, SMAD3, SMAD4, SMAD7, SMARCA4, SMARCB1, SMPD1, SNAI1, SNAI2, SOCS1, SOCS3, SOD1, SOX11, SOX2, SOX4, SOX9, SP1, SP3, SPARC, SPDEF, SPHK1, SPP1, SQSTM1, SRC, SREBF1, SRF, STAT1, STAT2, STAT3, STAT4, STAT5A, STAT5B, STAT6, STK11, SUMO2, SUMO3, SUZ12, SYK, SYVN1, TAB1, TAF4, TAL1, TBK1, TBX2, TBX5, TCF4, TCF7L2, TCOF1, TERT, TFAP2A, TGFA, TGFB1, TGFB2, TGFB3, TGFBR1, TGFBR2, TGM2, THRA, THRB, TICAM1, TLR2, TLR3, TLR4, TLR7, TLR9, TNF, TNFAIP3, TNFRSF1A, TNFRSF1B, TNFRSF8, TNFSF10, TNFSF11, TNFSF12, TP53, TP63, TP73, TRADD, TRAF2, TRAF3, TRAF6, TREM1, TRIB3, TRIM24, TRIM28, TSC1, TSC2, TSC22D3, TWIST1, TXN, TXNIP, UCP1, UPF2, USP18, UXT, VCAN, VDR, VEGFA, VHL, VIP, WNT1, WNT3A, WNT5A, WT1, XBP1, XDH, XIAP, YAP1, YBX1, YY1, ZBTB17, ZEB1, ZEB2, ZFP36
Column: 41598_2017_1624_MOESM3_ESM.xls-E_transcrDiff_UpsReg-Unnamed_1
Caption: and human embryonic stem cell pluripotency (22 molecules, p = 2.11E-03), see Supplementary Table **S2**  Table S2

Genes (567): ABCC3, ACOXL, ACTA2, ADAM19, ADAM8, ADAM9, AFAP1L2, AIF1L, AKR1B1, AKR1C1, AKR1C2, AKR1C3, ALDH3A1, ALS2, AMPD3, ANKRD26, ANXA8L1, APCDD1, APOE, APOL1, APOL6, AQP3, AR, ARFGEF3, ARG2, ARHGAP27, ARHGAP4, ARHGAP42, ARHGEF16, ARHGEF40, ARRB1, ARRDC3, ARRDC4, ASF1A, ASNS, ASPH, ASRGL1, ATG4B, B4GALT6, BASP1, BCAM, BDKRB2, BEX1, BHLHE40, BIK, BIRC3, BMAL2, BNC1, BOK, BSPRY, C1S, C2orf69, CABYR, CACNA1G, CALCOCO2, CAMK2D, CAMK2N1, CAP2, CARD9, CASKIN2, CASP10, CAV2, CBX1, CCDC142, CCDC47, CCDC68, CCDC71L, CCDC88B, CCL20, CCNA1, CCNC, CCND1, CCNO, CCNYL1, CD70, CDA, CDC27, CDC40, CDH1, CDH2, CDK14, CDK5RAP3, CDS1, CECR2, CES3, CHAC1, CHCHD10, CHMP2B, CLCF1, CLEC2B, CLIP4, CLU, CNTFR, CNTNAP3B, COA6, COL1A1, COL4A3, COL4A4, COL4A6, COQ10B, COX11, CPM, CPNE1, CPXM1, CREM, CRMP1, CSF3, CTH, CTSB, CXCL16, CXCL8, CYGB, CYP24A1, CYP4F11, D2HGDH, DDO, DDX60, DES, DHDDS, DHRS3, DHX29, DHX35, DLC1, DNAJC10, DNAJC12, DNAJC25, DPYSL3, DST, DTX3L, DTYMK, DUSP1, DYNC2I2, DYSF, ECEL1, ECH1, EDA, EDEM1, EDEM2, EFHD2, EGF, EGLN3, EIF3K, ELAPOR1, ELOVL2, EMP1, ENO1, EPN1, EPSTI1, ERF, ERGIC3, ERRFI1, ESRP1, EVL, F3, FADS3, FAT1, FBP1, FBXO2, FGFBP1, FIG4, FIZ1, FNBP1, FOLH1, FOSL1, FOXE1, FTH1, FTL, FYN, G6PD, GALK1, GATM, GBA2, GCLC, GCLM, GDF15, GFPT2, GFRA3, GJC1, GLCE, GNAI1, GNB1L, GNG11, GNPDA1, GPBP1, GPCPD1, GPR37, GPRC5C, GPX3, GPX8, GSDME, GSR, H1-0, HDLBP, HEG1, HELZ2, HERC5, HERC6, HID1, HIVEP2, HMGCL, HMOX1, HOXB7, HOXB9, HRH1, HS3ST3B1, HSPA5, ICAM2, IER5L, IFI27, IFI44L, IFI6, IFIH1, IFIT3, IFNGR1, IFNLR1, IGF2BP2, IGFBP2, IGFBP6, IGFBP7, IGFBPL1, IL1R1, IL32, IL6, IL6ST, INA, ING5, IRAK2, IRF1, IRF7, ISG15, ITFG2, ITGA1, ITGB2, JAKMIP3, JCAD, JOSD2, JUN, JUP, KAZALD1, KCNAB2, KCNIP3, KCNK3, KIAA0319, KIF5C, KLF4, KLK5, KMT5C, KREMEN2, KRT17, KRT19, KRT7, KRT80, L1CAM, LACC1, LAMA1, LAMC2, LGSN, LPL, LRP3, LRRC59, LRRC8C, LXN, MAFK, MAL2, MAP2, MAP3K1, MAP3K2, MAP7, MARCKSL1, MAT1A, MATN2, ME1, MED22, MEGF9, MFSD2A, MFSD6, MGAT5B, MIER3, MISP, MOB3B, MOXD1, MPP7, MRPL27, MSRB1, MTERF4, MTREX, MX1, MYL9, MYO1B, MYO1D, MYO1E, MYO3A, MZF1, NAB2, NABP1, NACC2, NAMPT, NDUFA3, NECAP2, NEK6, NFE2L1, NFS1, NINJ1, NMT1, NPEPPS, NR0B1, NR2F2, NRGN, NSF, NT5DC2, NTN1, OAS1, OAS2, OAS3, OASL, ODC1, OGDHL, OLR1, OSBP2, OSBPL1A, OSBPL5, OSGIN1, PANX2, PARP14, PARP9, PASK, PATJ, PBX1, PBX2, PBX3, PCDHB5, PCLAF, PCSK1, PCTP, PDE3A, PDE3B, PDE8B, PDIK1L, PDLIM4, PDPN, PEG10, PGD, PI3, PIGZ, PIK3R3, PINK1, PKDCC, PLAAT3, PLAAT4, PLAT, PLAU, PLCG1, PLEKHA3, PLEKHB1, PLEKHG2, PLEKHM1, PLEKHM3, PLOD2, PLSCR1, PLTP, PMAIP1, PNPO, POLR1E, PON1, POPDC3, PPARG, PPARGC1A, PPIF, PPIL2, PPL, PPM1F, PPP2R1A, PPP2R2C, PPP2R5B, PRDX1, PRKRA, PRODH, PRRG1, PRSS56, PSD, PTGDS, PTGR1, PTGS1, PTX3, RAB27B, RAD51C, RAMP2, RAP1GAP, RARRES1, RBBP8, RBPMS2, RDH10, RDH13, RECK, RFK, RHOB, RIGI, RIMKLA, RIMS4, RIPK4, RNF125, RNF43, RPL28, RPL29, RPL35, RPL35A, RPL7A, RPS16, RPS5, RPS6KB1, RTL10, RUNX1, S100A14, S100P, SAMD1, SAMD10, SAMD12, SAMD9, SAMD9L, SATB2, SCAI, SCNN1A, SDC3, SEC24D, SEMA3B, SEMA6D, SERPINB5, SERPINE2, SERTAD3, SETD9, SLC16A4, SLC16A6, SLC22A15, SLC27A3, SLC27A5, SLC2A4, SLC2A4RG, SLC35B1, SLC38A9, SLC39A11, SLC44A1, SLC49A3, SLC66A1, SLC6A14, SLC6A5, SLC7A10, SLC7A11, SLC7A5, SLCO3A1, SMAD3, SNED1, SNF8, SNX11, SOD2, SORBS2, SP100, SPAG9, SPATS2L, SPINK6, SPOCK1, SPOP, SPRY2, SPTB, SQOR, SQSTM1, SRXN1, SS18, SSC4D, ST14, ST3GAL5, ST6GAL1, STAT1, STK25, STMN3, STPG1, SVEP1, SYNE1, SYNGAP1, SYT12, SYT13, TALDO1, TBC1D13, TBC1D2, TBC1D4, TCEAL2, TDRD7, TEAD2, TENT5A, TFPI2, TFRC, TGFBR1, TGIF2, THAP4, TIMP4, TLN2, TM4SF1, TMCC3, TMEM140, TMEM170B, TMEM45B, TMEM52B, TMEM59L, TMEM92, TMEM97, TMF1, TMPRSS3, TMSB15A, TNFAIP2, TNFAIP3, TNFRSF11B, TNFRSF9, TNFSF9, TRANK1, TRIB2, TRIM16, TRIM28, TSEN34, TSHZ2, TSKU, TSPAN1, TTC39A, TTN, TUBE1, TXN, TXNIP, TYW5, UBASH3B, UBE2Z, UCP2, UGCG, UGDH, ULBP2, UNK, URM1, UST, VIM, WASF3, WDR37, WIPI1, WNT3, XAF1, XYLT2, ZBTB45, ZC3H12A, ZDHHC18, ZKSCAN3, ZNF17, ZNF219, ZNF264, ZNF324, ZNF417, ZNF444, ZNF446, ZNF480, ZNF516, ZNF544, ZNF548, ZNF581, ZNF587, ZNF618, ZNF652, ZNF766, ZNF776, ZNF8, ZNF865, ZNG1B, ZSCAN12
Column: 41598_2017_1624_MOESM4_ESM.xls-A_Sens0vsRes0-Supplementary_Table_S3A_Transcriptome_differences_between_sensitive_0_mM_vs_resistant_0_mM_M019_cells
Caption: increased expression and 241 decreased expression in the resistant cells (Fig. 1d, Supplementary Table **S3**)  Table S3

Genes (370): AEN, ALDH3B1, ALKBH1, ANKLE1, AQP3, ARHGAP29, ARID4A, ARL13B, ARRDC4, ATAD2, ATAD3B, ATAD5, ATF3, AUNIP, BARD1, BAZ1A, BRCA1, BRCA2, BRIP1, C1RL, C5orf34, CASP8AP2, CCDC66, CCDC85A, CCNB1IP1, CCNE2, CCNL1, CCP110, CD14, CDC25A, CDC42EP1, CDC6, CDCA5, CDKN1A, CDKN2AIP, CDT1, CENPO, CENPQ, CENPU, CEP152, CEP95, CFAP69, CFI, CGN, CHAF1A, CIART, CILK1, CLBA1, CLSPN, CNOT4, CP, CREB5, CSF3R, CSPP1, CTSB, CXCL8, CYP24A1, DAPK1, DBR1, DDI2, DDIT3, DDIT4, DDX11, DIAPH3, DKK3, DMRTA1, DNAH14, DTL, DTX4, DUSP10, DUSP8, E2F2, E2F7, E2F8, ECEL1, EDC3, EMC9, ENTPD2, EPB41L4B, ESCO2, EXO1, EZH2, FAM111B, FAM184A, FAM216A, FAM53C, FANCA, FBXO5, FEN1, FLCN, FNBP4, FNIP1, FOSL1, FOSL2, FSD1L, FST, GADD45A, GAS6, GDAP1, GFI1, GINS3, GLRX, GLRX2, GLS, GM2A, GORAB, GPATCH2, GPC3, GPR176, H1-2, H2BC12, HELLS, HERC5, HES4, HLA-DRA, HLA-DRB1, ID1, IL11, IL6, INKA2, INTU, IQCB1, IQCC, IRX3, ITGB4, JAK3, KCNMB3, KIAA0753, KIF1A, KIF24, KIF27, KLF10, KLF11, KLF4, KLHL25, LHPP, LIF, LIN37, LINS1, LMCD1, LOX, LRP1, MAOB, MARVELD2, MCM10, MCM7, MCM8, MED10, MEIOC, MGME1, MITF, MNS1, MTFR2, MTUS1, MUC1, MYBL1, MYBL2, MYNN, MYSM1, NAA16, NAF1, NDRG1, NEXN, NFKBIB, NFXL1, NGFR, NKX3-1, NOC3L, NOP56, NR1D1, NR1D2, NXPH3, OASL, ODC1, ORC1, ORC6, OTUD3, PALB2, PAWR, PBX1, PDRG1, PER3, PGM2L1, PIGA, PIP4P1, PKMYT1, PLEKHF2, PLXDC2, POLD3, POLE2, POLR3C, POLR3F, PPCDC, PPM1D, PPP1R15A, PPP1R8, PRIM1, PRPF38B, PRSS56, PSMC3IP, PTBP2, PTGDS, RAB32, RAB3D, RARRES1, RASSF1, RELB, RELT, RFC2, RFC3, RFWD3, RHEBL1, RHOB, RHOBTB3, RIMS2, RIOK3, RMI1, RNF25, RNF43, RP9, RRM2, RRP12, S100A4, S100A8, S100A9, SEPTIN4, SHPRH, SKA3, SLC16A4, SLC25A25, SLC3A2, SLC43A3, SNCAIP, SNRNP48, SNTB1, SPHK1, SPOCK1, SPON1, SREK1, SRFBP1, SRGAP3, ST3GAL5, STEAP2, STX3, SYNE1, TAF1D, TCOF1, TEF, TET3, THAP1, THAP10, THUMPD2, TIFA, TIPIN, TLCD2, TMT1A, TNFAIP3, TNFSF10, TOE1, TOPORS, TPPP, TRAIP, TRIM26, TRIM36, TRIT1, TRMT13, TRMT6, TRPC1, TUFT1, TXNL4B, UAP1L1, UBXN11, UHRF1, UHRF2, UPF3B, UPP1, USP36, USP37, UTP23, VCPKMT, WDHD1, WDR62, WDR90, WNT5A, WRAP53, XPA, XRCC2, XRCC3, ZBTB10, ZBTB21, ZC3H8, ZFAND2A, ZFP30, ZMYM5, ZNF10, ZNF107, ZNF133, ZNF134, ZNF136, ZNF14, ZNF140, ZNF141, ZNF16, ZNF165, ZNF180, ZNF184, ZNF195, ZNF200, ZNF211, ZNF212, ZNF227, ZNF230, ZNF253, ZNF256, ZNF26, ZNF260, ZNF267, ZNF273, ZNF280C, ZNF282, ZNF3, ZNF300, ZNF304, ZNF317, ZNF326, ZNF367, ZNF394, ZNF408, ZNF416, ZNF419, ZNF420, ZNF426, ZNF430, ZNF431, ZNF436, ZNF451, ZNF462, ZNF473, ZNF484, ZNF525, ZNF529, ZNF551, ZNF57, ZNF584, ZNF595, ZNF607, ZNF615, ZNF627, ZNF649, ZNF669, ZNF670, ZNF675, ZNF678, ZNF684, ZNF695, ZNF697, ZNF7, ZNF766, ZNF777, ZNF829, ZNF845, ZNF85, ZNF850, ZNF92, ZNF93, ZNHIT6, ZPR1, ZSCAN12, ZSCAN9, ZUP1
Column: 41598_2017_1624_MOESM4_ESM.xls-D_Res0vsRes7-Supplementary_Table_S3D_Transcriptome_differences_between_resistant_0_mM_vs_resistant_7_mM_cells
Caption: increased expression and 241 decreased expression in the resistant cells (Fig. 1d, Supplementary Table **S3**)  Table S3

Genes (50): ABCC3, AFAP1L2, ARHGEF16, ARRDC4, CACNA1G, CAMK2N1, CDH1, CECR2, DPYSL3, ELAPOR1, EMP1, EVL, FOLH1, FOSL1, FOXE1, GFPT2, GPRC5C, HRH1, HS3ST3B1, IRAK2, JOSD2, KCNAB2, KCNK3, KIAA0319, MAFK, MAP7, MGAT5B, MYO3A, NR2F2, ODC1, PBX1, PBX3, PCTP, PKDCC, PRODH, RFK, RTL10, RUNX1, SLC2A4RG, SLC39A11, SOD2, SPATS2L, SPTB, TIMP4, TMEM170B, TMEM45B, TMEM59L, TNFAIP2, TSHZ2, TYW5
Column: 41598_2017_1624_MOESM5_ESM.xls-Sheet1-Unnamed_2; 41598_2017_1624_MOESM5_ESM.xls-Sheet1-Unnamed_6
Caption: total of 90 differentially methylated CpG sites in the close genomic proximity (Supplementary Table **S4**)  Table S4

Genes (8): ARRDC4, FOSL1, HERC5, KLF4, OASL, PBX1, ST3GAL5, SYNE1
Column: 41598_2017_1624_MOESM6_ESM.xls-Sheet1-Unnamed_10
Caption: they had an opposite pattern of expression in comparison to our data (Supplementary Table **S5**)  Table S5

Genes (19): AQP3, ARRDC4, CTSB, CYP24A1, ECEL1, FOSL1, HERC5, IL6, KLF4, OASL, ODC1, PBX1, PRSS56, PTGDS, RNF43, SPOCK1, ST3GAL5, SYNE1, TNFAIP3
Column: 41598_2017_Article_1624.nxml--Gene
Caption: 7 μM cisplatin treatment (Fig. 3a, clusters I and III). Notably, among these was CYP24A**1**  The potential drug resistance driver genesSens 0 μM vs Res 0 μMAQP3CTSBCYP24A1PRSS56ECEL1SPOCK1SYNE1PBX1PTGDSST3GAL5FOSL1IL8/CXCL8ARRDC4TNFAIP3ODC1RNF43HERC5OASLKLF4IL6

Paper: PMC5431431
